Paper: PMC12518280
Source: Rummagene, which extracts columns of genes from supplementary tables. Genes are given as human symbols even where the study used another organism, and not in the table's order.

Column: fimmu-16-1617878.nxml-Table_7-Variable; fimmu-16-1617878.nxml-Table_8-Variable
Genes (5): C3 C4A CLEC4E CRP ESR1
